Paper: PMC10873880
Gene lists read by software from the paper's tables and supplementary files (Rummagene). Names were converted to human gene symbols, whatever the organism studied; row order is not kept.

Column: main.nxml-Table_1-Signaling_pathway
Genes (16): DUSP4, DUSP5, ERBB3, FGF7, FGFR2, GADD45B, HEY2, HSPA1B, IGF2, KIT, MAPK13, PDGFRA, PRICKLE1, RAC2, RPS6KA5, TCF7L1

Column: main.nxml-Table_2-Gene_Symbol
Genes (19): CCND1, DTX4, DUSP4, DUSP5, ERBB3, FGF7, FGFR2, GADD45B, HEY2, HSPA1B, IGF2, IL1RAP, KIT, MAPK13, PDGFRA, PRICKLE1, RAC2, RPS6KA5, TCF7L1
